Paper: PMC6258484
Source: Rummagene, which extracts columns of genes from supplementary tables. Genes are given as human symbols even where the study used another organism, and not in the table's order.

Column: 12864_2018_5209_MOESM2_ESM.xlsx-Sheet1-Unnamed_1
Caption: A total of 1653 known DEG, of which 9**2**  Table S2. The screened DEG in the study. (XLSX 218 kb)
Genes (1551): A2M AASS ABCA1 ABCA12 ABCA7 ABCA8 ABCB10 ABCB11 ABCB9 ABCC3 ABCC8 ABCC9 ABCG1 ABHD3 ABHD8 ABI3BP ACE2 ACKR2 ACKR4 ACOT12 ACSBG2 ACSF2 ACSL5 ACSL6 ACTA1 ACTA2 ACTC1 ACTN2 ACTN4 ACVR1C ADA ADAM28 ADAMTS10 ADAMTS15 ADAMTS17 ADAMTS18 ADAMTS6 ADAMTS7 ADAMTS8 ADAMTS9 ADAMTSL1 ADCY1 ADCY2 ADCY8 ADGB ADGRA1 ADGRB2 ADGRD1 ADGRF5 ADIPOQ ADORA1 ADRA1D ADRA2A ADRA2C AFAP1 AFAP1L1 AFF1 AGPAT2 AGRN AGTRAP AHNAK2 AJM1 AK4 AKAP12 AKR1B10 AKR1D1 ALCAM ALDH18A1 ALDH1L2 ALDOB ALK ALPK1 ALPK3 ALPL ALX4 AMER2 AMH AMN AMOTL2 AMZ1 ANGPT4 ANGPTL1 ANGPTL4 ANGPTL5 ANK2 ANKRD1 ANKRD34C ANKS1B ANKS4B ANO1 ANO2 ANO6 ANOS1 APCDD1L APLNR APOA1 APOA4 APOD APOLD1 APPL2 AR ARAP3 ARHGAP11A ARHGAP25 ARHGAP32 ARHGAP40 ARHGAP6 ARHGAP8 ARHGDIB ARHGEF39 ARHGEF4 ARHGEF6 ARL4C ARMH1 ARNT2 ARR3 ARRDC3 ARSI ASB2 ASCL4 ASTL ATP10A ATP10D ATP1B1 ATP1B4 ATP2A3 ATP2B2 ATP2C2 ATP6V0D2 AURKA AUTS2 AVP AXDND1 B3GALT2 B3GALT6 BAMBI BATF3 BBOX1 BCAS1 BCL11B BCL2A1 BCL2L14 BCL2L15 BCO1 BDNF BHLHE40 BICD1 BIK BIRC2 BMF BMP2 BMP3 BMP4 BMP6 BMP7 BMPER BNC1 BOK BPGM BRD2 BRINP1 BRINP2 BRINP3 BTG2 C11orf87 C12orf75 C15orf62 C1QTNF4 C1QTNF6 C1QTNF7 C1orf116 C1orf159 C1orf21 C3 C6orf132 CA10 CA14 CA2 CA9 CACNA1E CACNA2D4 CACNB2 CACNG2 CACNG4 CACNG5 CADM1 CADPS2 CALB1 CALD1 CALHM6 CAMK1D CAMK2A CAMK2G CAMKV CAP2 CAPN13 CAPN5 CAPN9 CAPSL CARD10 CARTPT CASP3 CASQ2 CASS4 CASZ1 CAVIN4 CBFB CBX7 CCDC177 CCDC3 CCDC69 CCDC82 CCDC88C CCK CCL20 CCN1 CCN2 CCN4 CCN5 CCNB3 CCNG2 CD200 CD226 CD247 CD34 CD36 CD3E CD7 CD79B CD82 CD83 CD9 CD93 CDC26 CDC42BPA CDC42EP4 CDC6 CDCA2 CDCA3 CDCP1 CDH17 CDH18 CDH23 CDIN1 CDK1 CDK15 CDKL2 CDKN2C CDT1 CELA1 CELA2A CEMIP CENPI CENPL CEP55 CEP85L CERKL CERS3 CFAP144 CFAP221 CFAP45 CFAP58 CFAP69 CFL2 CGAS CH25H CHAC1 CHAD CHADL CHCHD10 CHL1 CHMP4C CHRDL2 CHRNA1 CHRNA4 CHRNA7 CHRND CHST13 CHST9 CIDEA CIDEC CILP CILP2 CISD3 CKB CKS1B CLCN1 CLDN1 CLDN19 CLDN5 CLGN CLIC2 CLMN CMBL CMTM4 CMTM7 CNKSR1 CNKSR2 CNNM2 CNR1 CNTF CNTN3 CNTNAP2 COBLL1 COL10A1 COL11A1 COL13A1 COL19A1 COL20A1 COL22A1 COL24A1 COL4A1 COL6A1 COL6A2 COL8A1 COL8A2 COLEC10 COLEC11 CORO2A CORO2B COX6A1 COXFA4L3 CPB1 CPLX1 CPM CPNE1 CPNE2 CPNE7 CPXM2 CR1L CRB1 CREB3L2 CRIM1 CRISPLD2 CRLF1 CRYAB CSDC2 CSF1R CSF3 CSGALNACT1 CSPG4 CSRP2 CSTA CTH CTNND2 CTSV CWH43 CXCL14 CXCR4 CYP17A1 CYP26A1 CYP26B1 CYP27C1 CYP2D6 CYP3A4 CYP3A7 CYP7A1 CYP7B1 CYSLTR1 CYTH4 CYTIP CYTL1 CYYR1 DAAM2 DACH2 DCBLD2 DCDC2 DCSTAMP DDAH1 DDO DENND2A DEPDC1 DEPDC1B DEPTOR DHCR24 DHRS3 DHRS9 DHRSX DIPK1B DIRAS1 DISP3 DIXDC1 DLG2 DLGAP1 DLGAP2 DLGAP5 DLL1 DMC1 DMD DNA2 DNAH5 DNAI3 DNAJB6 DNER DOK2 DOK7 DONSON DPP4 DPT DRAXIN DRC8 DRD3 DSCAML1 DSCC1 DTNA E2F2 ECE1 ECRG4 ECT2 EDIL3 EDN1 EDN2 EEIG1 EFCC1 EFHD2 EGFL7 EGFLAM EGLN3 EHD4 EIF5B ELAPOR2 ELF3 ELL EMCN EMILIN3 ENC1 ENO1 ENO2 ENOX1 ENPP2 ENPP3 ENPP4 ENPP6 ENTPD2 ENTPD3 ENTREP1 ENTREP2 EOGT EPAS1 EPB41L3 EPHA4 EPHA5 EPS8 ERBB4 ERCC6L ERI2 ERMN ESCO2 ESR1 ESRRB ETFBKMT ETNPPL EVPL EXOSC5 EXT2 EYA1 EYA2 F13A1 F8A3 FABP4 FABP5 FADS6 FAM110A FAM110D FAM13B FAM13C FAM167B FAM180A FAM43A FANCA FANCE FAP FASLG FAT1 FAT3 FBLN5 FBN2 FBP1 FBXL2 FBXO15 FBXO47 FDXACB1 FER1L6 FGF12 FGF16 FGF19 FGF9 FGFBP2 FGL1 FGL2 FHL2 FHOD1 FHOD3 FIBIN FIRRM FMO3 FNDC1 FNDC5 FOLH1 FOXP2 FREM1 FREM3 FRMD1 FRMD3 FRMD4B FRRS1 FSIP1 FSTL3 G0S2 GAB3 GABARAPL1 GABRA4 GABRA5 GABRP GABRR3 GADD45A GAL GALNT14 GALNT17 GALNT18 GALNT9 GAPDH GAS2L3 GAS6 GASK1A GATA2 GCH1 GCNT2 GCNT4 GDA GDAP1 GDAP1L1 GDPD2 GDPD5 GEM GFPT2 GFRA1 GFRA2 GGT1 GGT5 GJA3 GJA5 GJC2 GJD2 GK5 GLDC GLIPR1L2 GLIS1 GLIS3 GLP2R GLT1D1 GLUL GM2A GNAO1 GNAZ GPATCH3 GPD1 GPHB5 GPR137B GPR137C GPR146 GPR160 GPR171 GPR20 GPR39 GPR85 GPRC5A GPT2 GPX1 GPX3 GRAMD2B GRAP GRHL1 GRIA1 GRIA2 GRID1 GRIK1 GRIN3B GRK5 GRM3 GSTA3 GSTA4 GTF2A1L GTSE1 GUCY1A2 H3C10 HADHB HAO1 HAPLN1 HAUS6 HCLS1 HCN2 HDC HECW1 HELZ2 HEMGN HEY1 HEYL HGD HHEX HHIP HIC1 HJURP HKDC1 HMCES HMCN1 HMOX1 HOMER1 HOMER2 HOPX HOXA11 HOXA2 HOXA9 HOXC11 HOXC12 HOXD8 HPX HRH3 HS3ST5 HS3ST6 HSD11B2 HSF4 HSPA12A HTR2A HTR2C HTR4 HTRA1 HTRA3 HYAL1 HYAL3 IARS1 ID1 IFITM5 IFNAR1 IGDCC3 IGF2 IGFBP2 IGFBP5 IKBIP IKBKE IL10 IL12RB2 IL13RA1 IL13RA2 IL15 IL17REL IL18 IL1B IL1RAPL2 IL21R IL22RA1 IL23R IL2RB IL4I1 ILDR2 INSIG1 INSYN1 IPCEF1 IQCJ IQGAP2 IRAG1 IRF1 IRF2BP2 IRF4 IRF6 IRX1 IRX2 ISM1 ITFG1 ITGA4 ITGA6 ITGA8 ITGA9 ITGAV ITGB8 ITGBL1 ITIH3 ITPKB ITPR1 JADE2 JAM3 JARID2 JAZF1 JPH1 JUN KAZALD1 KBTBD3 KCNA5 KCNAB1 KCNB2 KCNC4 KCND2 KCNE2 KCNE3 KCNE4 KCNG2 KCNH4 KCNJ12 KCNJ15 KCNJ2 KCNJ3 KCNK15 KCNK3 KCNK4 KCNMA1 KCNMB1 KCNQ3 KCNQ5 KCNS2 KCNT1 KCTD10 KDR KERA KHDRBS2 KIAA0040 KIAA0513 KIAA1217 KIAA1671 KIAA1755 KIF18B KIF21A KIF24 KIF25 KIF26B KIF2C KLF11 KLF9 KLHDC8B KLHL14 KLHL17 KLHL3 KRT14 KSR1 L3MBTL4 LAMA2 LAMA4 LAT2 LATS2 LBH LCN8 LDB2 LDB3 LDLRAD1 LEF1 LEPR LGR5 LIF LIMCH1 LIMD2 LIMS2 LINGO3 LIPA LMO2 LMO7 LMOD1 LMOD2 LNX1 LONRF1 LPAR2 LPAR5 LPP LPXN LRAT LRBA LRP8 LRRC15 LRRC17 LRRC2 LRRC52 LRRC75A LRRC8B LRTM2 LTK LVRN LY6E LYN LYPD6 LYPD6B LZTS1 MAB21L3 MAD2L1BP MADCAM1 MAFB MAMDC2 MAMDC4 MAML3 MAP2 MAP3K8 MAPK10 MAPKBP1 MARCKSL1 MARVELD3 MB MBL2 MCMDC2 MCRIP2 MCTP1 MDFI MECOM MEGF6 MEOX1 MEP1A MEP1B MFAP5 MFSD2B MGAT3 MGP MICALL2 MICU2 MID1 MID1IP1 MIGA1 MILR1 MIPOL1 MKI67 MKNK2 MKX MLLT6 MMP11 MMP28 MMP7 MMP9 MN1 MOB2 MOB3A MORN5 MPHOSPH9 MPO MPP1 MPP7 MSANTD1 MSGN1 MSRB3 MST1 MT-ND6 MT3 MT4 MTMR4 MTUS2 MUC13 MUC2 MXD3 MXRA5 MXRA8 MYBPC3 MYCL MYCN MYH10 MYH13 MYH15 MYL1 MYL4 MYLIP MYLK MYLK2 MYLK3 MYMK MYO16 MYO1F MYO1H MYO3B MYO5A MYO7B MYOD1 MYOG MYOM2 MYOM3 NALF2 NAMPT NCF4 NCKAP5 NCOA1 NDP NDUFB6 NEBL NECAB2 NEDD9 NEFL NEFM NEK2 NEU3 NEURL1 NEXN NFASC NFKBIE NGF NGFR NHERF1 NHERF4 NHS NICOL1 NID1 NIPA1 NKAIN4 NMB NMUR1 NOTUM NOX1 NOX4 NPDC1 NPL NPNT NPR3 NPTX1 NPTX2 NPY2R NR4A2 NRARP NRBP2 NRG4 NRROS NRXN1 NSDHL NT5DC2 NTF3 NTN1 NTN3 NTRK2 NUAK1 NUAK2 NUDT8 NUFIP2 NUP210 NUSAP1 NXNL1 OAF OASL ODAD2 ODF2L OGDHL OGN OLFM1 OLFM3 OLFML1 OLFML2B OLIG2 OMD ONECUT3 OPHN1 OPN4 OPTC OSBPL3 OSR2 OVCH2 OXCT1 OXTR P2RY4 P2RY8 P3H2 PACRGL PAG1 PAICS PALD1 PALLD PALM2AKAP2 PALMD PAMR1 PAPPA PARD6B PARPBP PARVA PAWR PAX7 PBK PCDH19 PCDH7 PCDH8 PCSK1 PCSK5 PDE1A PDE1B PDE3B PDE4B PDE4C PDE4D PDE6B PDE8B PDE9A PDGFC PDGFD PDGFRA PDGFRB PDK4 PDLIM5 PDZD2 PDZRN3 PDZRN4 PEAR1 PECAM1 PELO PER2 PFKFB3 PGAP3 PGF PGM5 PHACTR3 PHF19 PHKB PHLDA3 PHYHD1 PHYKPL PID1 PIF1 PIK3C2A PIK3C2G PIK3CG PIK3IP1 PIK3R5 PITX3 PKIA PKIB PKP2 PLAGL1 PLAU PLB1 PLCD4 PLCG2 PLCH1 PLCXD1 PLEKHA2 PLEKHA6 PLEKHA7 PLEKHA8 PLEKHD1 PLEKHG7 PLG PLIN2 PLK1 PLK2 PLK4 PLPP1 PLPPR5 PLS1 PLXNB1 PLXND1 PMP2 PODXL POLD3 PON2 POU2F3 PP2D1 PPAT PPEF2 PPFIA2 PPFIA4 PPIL3 PPL PPM1K PPP1R14C PPP1R16B PPP1R3C PRCP PRDM8 PRIMA1 PRKACA PRKCE PRLHR PRNP PROC PROCR PROK2 PROM1 PRPS2 PRRX1 PRRX2 PRSS23 PRSS57 PRUNE2 PSAT1 PSPH PTBP3 PTCH2 PTGDS PTGER4 PTGES PTGFRN PTGS1 PTGS2 PTH PTN PTPN22 PTPRB PTPRD PTPRF PTPRN2 PTPRQ PTPRR PTPRT PTPRZ1 PVALB PXDNL PYCR2 QRFPR R3HDML RAB36 RAB38 RAB3B RAB40B RAB42 RABIF RAC2 RACGAP1 RAD21L1 RAD51B RAD54B RAMP3 RANBP3L RAPGEF3 RAPGEF5 RAPSN RASGEF1A RASGRF1 RASGRF2 RASL11A RASSF2 RASSF5 RASSF8 RASSF9 RBM11 RBM20 RBP5 RBP7 RCAN1 RCBTB1 RCSD1 RELN REM1 RERGL RET RETREG1 RFC2 RFFL RFLNA RFX2 RFX8 RGS1 RGS11 RGS2 RGS20 RGS4 RGS5 RGS7BP RGS8 RHOBTB3 RHOU RHPN1 RILP RIMS1 RIMS2 RIPOR2 RNF144A RNF150 RNF152 RNF19B RNF2 RNF212 ROBO2 ROBO3 RORA RORB RPH3A RPL22L1 RPS28 RRAD RRH RRM2 RSPH4A RSPO1 RSPO2 RSPO4 RUBCNL RUNX2 RUNX3 RUSC2 RXRG RYR2 RYR3 S100Z S1PR3 SACK1B SACK1D SACK1G SALL1 SAMSN1 SAPCD2 SAT1 SATB2 SAXO1 SBK1 SCARA3 SCARA5 SCARF1 SCD SCIN SCN4B SCN5A SCNN1G SCRT2 SCUBE1 SCUBE2 SDC3 SDR42E1 SELE SELENOP SEMA3A SEMA3C SEMA3D SEMA3F SEMA4G SERPINB1 SERPINE3 SERPINI1 SESN3 SFRP2 SFTPA1 SFXN5 SGCD SGCG SGIP1 SGK3 SGO1 SH2D4A SH2D4B SH3BP2 SH3BP4 SHC3 SHISA3 SHOX2 SHROOM1 SHROOM2 SHROOM3 SIDT1 SIPA1L1 SIRPA SKA3 SLA SLC10A4 SLC12A5 SLC14A2 SLC15A2 SLC16A3 SLC16A6 SLC16A7 SLC17A9 SLC1A4 SLC1A6 SLC1A7 SLC22A16 SLC22A2 SLC22A23 SLC22A3 SLC24A2 SLC27A1 SLC28A2 SLC2A3 SLC2A5 SLC2A6 SLC30A10 SLC35F1 SLC35F6 SLC37A1 SLC38A2 SLC38A3 SLC38A4 SLC39A14 SLC39A8 SLC3A1 SLC41A2 SLC43A2 SLC44A5 SLC45A3 SLC4A10 SLC4A11 SLC5A10 SLC5A7 SLC5A9 SLC60A1 SLC66A1 SLC67A1 SLC6A15 SLC6A17 SLC6A19 SLC6A4 SLC6A7 SLC6A9 SLC7A1 SLC7A11 SLC7A2 SLC7A3 SLC8A3 SLC9A3 SLC9A5 SLCO2B1 SLCO5A1 SLIT2 SLIT3 SMCO3 SMIM5 SMOC1 SMOC2 SMOX SMTN SMURF2 SMYD1 SNAI2 SNCB SNPH SOAT1 SOCS2 SOCS3 SOD3 SORBS1 SORBS2 SORCS1 SORCS2 SORD SOSTDC1 SOWAHA SPC25 SPDEF SPINT1 SPIRE1 SPIRE2 SPOCK3 SPP1 SPRY4 SPTBN5 SPTSSB SQSTM1 SRD5A2 SRPX2 ST3GAL1 ST6GAL1 ST6GAL2 ST6GALNAC3 ST6GALNAC4 ST6GALNAC6 ST7 ST8SIA5 STAC STARD13 STARD9 STC2 STK11IP STK17A STK32B STK32C STK35 STRIP2 STXBP4 SULT6B1 SUSD1 SUSD3 SUSD4 SV2B SYBU SYCP1 SYNDIG1L SYNM SYNPO2 SYNPO2L SYNRG SYT12 SYT13 SYT2 SYT7 SYT9 TAAR1 TAF4B TAFA2 TAGAP TAGLN TAGLN3 TAT TBC1D8 TBX19 TBXT TCF15 TCF21 TCIRG1 TDRP TEC TECR TECTA TEKT1 TEKT3 TENM2 TENM3 TENM4 TERT TF TFCP2L1 TFPI TGM2 THBS1 THBS2 THNSL1 THRB THSD4 TIE1 TIFA TIMP3 TINAGL1 TIPE3 TLCD3A TLCD4 TLCD5 TLR5 TLR7 TM4SF19 TM6SF1 TMC3 TMCC3 TMEFF1 TMEFF2 TMEM100 TMEM108 TMEM116 TMEM154 TMEM255B TMEM37 TMEM47 TMEM52 TMEM59L TMEM74 TMEM9 TMPRSS9 TMX1 TNFAIP2 TNFAIP3 TNFRSF11B TNFRSF18 TNFRSF1B TNFRSF21 TNFRSF8 TNFSF10 TNFSF11 TNIP1 TNIP2 TNIP3 TNN TNNC1 TNNI1 TNNT2 TNS3 TOP2A TOX3 TP63 TPD52L1 TPH1 TPM1 TPPP TPPP2 TPPP3 TPX2 TRABD2A TRABD2B TRAF3IP2 TRIL TRIM2 TRIM24 TRIM35 TRIM50 TRIM55 TRIM66 TRIM9 TRMT9B TRPC4 TRPC7 TRPM2 TRPM6 TRPS1 TSC22D3 TSHB TSHR TSPAN1 TSPAN15 TSPAN2 TSPAN7 TSPEAR TTC16 TTC28 TTC36 TTI2 TTN TTPA TUBAL3 TUBB3 TULP1 TUSC1 TUSC3 TWIST2 UBASH3A UBE2C UBXN2A UCHL1 UCP3 UGP2 UGT2A1 UNC13A UNC13C UNC13D UNC5C UNC80 UPP1 USP13 USP2 UTRN VCAM1 VCL VDR VGLL3 VILL VIPR2 VIT VPS37B VSIR VSTM4 VTN VWA2 VWDE WASF3 WBP1L WDR1 WEE2 WFDC1 WHRN WIPF3 WNK4 WNT4 WNT9A WSCD2 WWC2 XIRP1 XKR6 XKRX YPEL4 ZAR1L ZBBX ZBTB7C ZC3H12C ZFHX4 ZFPM1 ZNF385B ZNF395 ZNF414 ZNF536 ZNF593 ZNF704 ZNF800 ZPLD1

Column: 12864_2018_5209_MOESM4_ESM.xlsx-Sheet1-The_DEG_related_to_myogenic_differentation_and_muscle_development
Caption: The DEG related to muscle development and lipid deposition were examined further. There were **4**  Table S4. The DEG related to myogenic differentiation and muscle development. (XLSX 14 kb)
Genes (47): ACTA1 ACTA2 ACTC1 ACTN2 ALX4 ANKRD1 ASB2 BTG2 CALD1 CASQ2 CFL2 CLCN1 CRYAB CXCL14 GPX1 HEYL HOMER1 HOPX JPH1 LMOD1 LMOD2 MB MYH10 MYH13 MYH15 MYL1 MYL4 MYMK MYO16 MYO1F MYO1H MYO5A MYOD1 MYOG MYOM2 NTN3 PVALB RIPOR2 SGCD SGCG SMYD1 STAC SYNM TAGLN TNNC1 TNNT2 TPM1

Column: 12864_2018_5209_MOESM1_ESM.xlsx-Sheet1-The_specific_primers_for_qRT-PCR_in_this_study
Caption: The specific primers (Additional file **1**)  Table S1. The specific primers for qPCR in this study. (XLSX 12 kb)
Genes (29): ADIPOQ ADORA1 APOA1 CASP3 CD36 CDK1 DISP3 FABP4 FNDC5 GAPDH GRM3 IL15 IL18 IRF6 JUN LEPR LVRN MAP3K8 MAPK10 MGP MKNK2 MYMK MYOG PAX7 RXRG SCD SPTLC3 TNN ZNF385B

Column: 12864_2018_5209_MOESM5_ESM.xlsx-Sheet1-Unnamed_1
Caption: function of the known DEG was examined by GO enrichment analysis. A total of 7**5**  Table S5. The DEG related to lipid deposition. (XLSX 14 kb)
Genes (43): ABCA1 ABCG1 ACSBG2 ACSL5 ACSL6 ADIPOQ ANGPTL4 APOA1 APOA4 APOD CCDC3 CD36 CH25H CYP17A1 CYP7A1 DISP3 FABP4 FABP5 FADS6 HTR2A HTR2C INSIG1 ITGA6 LAMA4 LCN8 LEPR MB NSDHL PLIN2 PMP2 PTGDS PTGS2 RBP5 RBP7 RGS2 SCD SFRP2 SLC27A1 SLC45A3 SNAI2 SOAT1 TPH1 ZBTB7C
